Paper: PMC6450226
Source: Rummagene, which extracts columns of genes from supplementary tables. Genes are given as human symbols even where the study used another organism, and not in the table's order.

Column: fmicb-10-00624.nxml--Gene
Caption: Sequences of primers used for qRT-PCR specific for cytokines of ducks, were shown in **Table 1**  List of primers used in this study and their sequencesGAPDHTNF-αIL-1βIL-6IL-17AIL-22IL-10IL-4
Genes (6): IL10, GAPDH, IL22, IL6, IL17A, IL4
